Paper: PMC10948534
Gene lists read by software from the paper's tables and supplementary files (Rummagene). Names were converted to human gene symbols, whatever the organism studied; row order is not kept.

Column: 428_2023_Article_3713.nxml-Table_1-Gene_s
Genes (9): AIP, CDC73, CDKN1B, DICER1, MAX, MEN1, NF1, RET, VHL

Column: 428_2023_Article_3713.nxml-Table_2-Gene_s
Genes (5): ATRX, GHR, GNAS, USP48, USP8

Column: 428_2023_Article_3713.nxml-Table_5-Gene_s
Genes (14): ALK, BRAF, CTNNB1, DICER1, EIF1AX, EZH1, GNAS, PIK3CA, PPARG, PTEN, RET, TERT, TP53, TSHR

Column: 428_2023_Article_3713.nxml-Table_8-Gene_s
Genes (6): ARMC5, CTNNB1, GNAS, KCNJ5, PRKACA, TP53
